Paper: PMC4303806
Gene lists read by software from the paper's tables and supplementary files (Rummagene). Names were converted to human gene symbols, whatever the organism studied; row order is not kept.

Column: v1.xml-Table_1-Gene
Genes (29): KCNA1, KCNA2, KCNA3, KCNA4, KCNA6, KCNB1, KCNB2, KCNC1, KCNC2, KCNC3, KCNC4, KCND2, KCND3, KCNJ11, KCNJ12, KCNJ3, KCNJ4, KCNJ6, KCNJ9, KCNMA1, KCNN1, KCNN2, KCNN3, KCNN4, KCNQ2, KCNQ3, KCNQ5, KCNT1, KCNT2

Column: v1.xml-Table_1-AKA
Genes (9): KCNJ12, KCNJ3, KCNJ4, KCNJ6, KCNJ9, KCNN3, KCNQ2, KCNQ3, KCNQ5
